Paper: PMC4447491
Gene lists read by software from the paper's tables and supplementary files (Rummagene). Names were converted to human gene symbols, whatever the organism studied; row order is not kept.

Column: v1.xml-Table_10_1-Homo_sapiens
Genes (7): KPNA1 KPNA2 KPNA3 KPNA4 KPNA5 KPNA6 KPNA7
